Paper: PMC6981965
Source: Rummagene, which extracts columns of genes from supplementary tables. Genes are given as human symbols even where the study used another organism, and not in the table's order.

Column: ijms-21-00132.nxml--miRNA_Target
Caption: cancer types [124,125]. It has been repeatedly reported that STAT3 directly activates oncogenic miR-21 (**Table 1**)  Summary of miRNAs regulated by STAT3HMGA2ZEB1PTEN-GATA3, STAT6, FOXO1, PPP2R5CPUMASTAT1, TRAF6IRAK1, TRAF6MYBSOCS1BMPR2BIM, TβRIIBAXCYLDBRMS1L, GHRPCDH8AGO2IL22RA1OBRMAFATrkBCdc42DNMT1FASLG (CD95L), DR5PTEN, PDLIM2RSK2, S6K1, PDGFRαCD278 (ICOS)NCOA1, PTEN, MAXG6PC, PGC1αHNF4αiNOSMCL1HIV-1 mRNAIL6RWnt1WTXATRCypBRECK
Genes (20): AGO2 AMER1 ATR BAX BBC3 BMPR2 CYLD DNMT1 HMGA2 IL22RA1 IL6R LEPR MAFA MCL1 MYB PCDH8 PTEN RECK SOCS1 ZEB1
